Paper: PMC4197341
Gene lists read by software from the paper's tables and supplementary files (Rummagene). Names were converted to human gene symbols, whatever the organism studied; row order is not kept.

Column: 12863_2014_104_MOESM1_ESM.docx-0-Gene_Name
Genes (68): ATG13 SCARA5 TMEM116 PRRX1 CKAP5 PRKAG2 MTCH2 PLN CAV2 EXOG COL4A1 NR1H3 CYP17A1 MAPKAPK5 TMEM18 AMBRA1 SH2B3 MYBPC3 PLEKHA7 TFR2 ACP2 IL6R ZNF408 NUP160 TRAFD1 PSMC3 CACNB2 DGKZ ATXN2 BRAP HBS1L NINJ2 ARHGAP1 PIK3CG LEPR SLC17A4 HTR4 ADAM19 RAPSN IGF1 F2 ACAD10 HNF1A SOX5 AGBL2 NDUFS3 FNBP4 IRS1 ALDH2 MADD CAV1 GCKR ZFHX3 MYB ATP2B1 SLC39A13 LRP4 COL4A2 RPL6 SCN10A HK1 PTPN11 SPI1 WLS JAG1 CELF1 SCN5A NAA25
